Paper: PMC7498599 (part 12 of 24)
Source: Rummagene, which extracts columns of genes from supplementary tables. Genes are given as human symbols even where the study used another organism, and not in the table's order.

Column: 41467_2020_18508_MOESM11_ESM.xlsx-8cell_CTCF-Unnamed_2
Caption: they translocate into the nucleus at the early 1-cell stage in mice39 and the 4-to-**8**  Supplementary Data 8
Genes (1248): AAAS, AADACL3, AARS2, ABCA4, ABCC10, ABCD3, ABCF1, ABCF3, ABHD1, ABHD8, ABI1, ABL1, ABLIM3, ABR, ABTB3, ACACA, ACACB, ACBD3, ACBD4, ACOT12, ACOX3, ACP2, ACSS1, ACTRT1, ADAM15, ADAMTS17, ADAMTSL3, ADCY4, ADGB, ADGRL2, ADIPOR1, ADNP, ADRA1A, AFAP1L1, AFMID, AGFG1, AHCYL2, AHNAK, AHSA1, AIDA, AIMP2, AKAP11, AKAP12, AKTIP, ALAD, ALDH6A1, ALG5, ALKBH2, ALOX12, AMD1, ANAPC2, ANKRD13B, ANKRD46, ANKRD50, ANKRD52, ANXA7, AP4B1, AP4M1, AP5B1, APBA1, APBB2, APC2, APH1A, APIP, APLP2, APOO, APRT, AQR, ARF1, ARF5, ARF6, ARHGAP22, ARHGAP39, ARHGEF17, ARHGEF38, ARL1, ARL2, ARL4A, ARL8B, ARMC5, ARMH4, ARPC3, ARRDC3, ARTN, ASB6, ASCL1, ASCL4, ASF1B, ASTL, ATF1, ATG16L2, ATG2A, ATIC, ATL1, ATOSA, ATOSB, ATP2C1, ATP6V0D1, ATP8B3, ATP9B, AXDND1, B3GALT4, B3GLCT, B4GALNT1, B4GALT1, B4GALT6, B4GALT7, BAIAP2L1, BAK1, BANP, BASP1, BCAS2, BCDIN3D, BCL11A, BCL2L1, BCL7A, BCL7C, BET1L, BEX1, BEX2, BHLHE23, BICC1, BICDL2, BIRC6, BMP1, BMPER, BOD1L1, BOLA3, BORCS5, BROX, BTC, BYSL, BZW1, C19orf85, C1orf105, C1orf52, C1orf54, C22orf23, C2CD4D, C2CD5, C6orf62, C6orf89, C8orf48, C9orf50, CA2, CABLES2, CABYR, CACHD1, CACNA1H, CAD, CALB2, CALM1, CALM2, CALU, CAMK1, CAPN1, CAPN5, CASK, CASZ1, CCDC102A, CCDC12, CCDC124, CCDC126, CCDC142, CCDC183, CCDC3, CCDC42, CCDC59, CCDC78, CCDC83, CCDC91, CCNE2, CD151, CD164, CD244, CD47, CDC34, CDC37, CDC42BPG, CDC50B, CDC6, CDH24, CDK19, CDK6, CDK9, CDKAL1, CDS1, CEACAM4, CELSR3, CEMIP2, CENPN, CENPS, CEP120, CEPT1, CETN2, CFAP20, CFAP210, CFAP251, CFAP276, CFL1, CHCHD4, CHD1L, CHLSN, CHMP4A, CHMP6, CHORDC1, CHRNB1, CHRNE, CHST13, CHST7, CHSY3, CHTOP, CHURC1-FNTB, CIAO2A, CIB2, CIC, CISH, CLDN10, CLEC19A, CLINT1, CLIP1, CLN8, CLUL1, CMC2, CMTM4, CMTM8, CNIH1, CNIH3, CNNM3, CNOT6L, CNOT9, CNTFR, CNTN2, CNTRL, CNTROB, COG7, COPS7B, COPS8, COQ10B, COQ2, CORO2B, COX14, COX15, COX6A2, CPNE8, CPSF1, CPSF6, CPTP, CRISP2, CRYBA2, CRYBB2, CRYBG1, CRYBG2, CSF3, CSK, CSRNP1, CTBS, CTDP1, CTDSPL2, CTF1, CTSF, CUX1, CWF19L1, CXorf58, CYB561D1, CYP7B1, CYRIB, DACT3, DCAF17, DCLRE1B, DCTN1, DDX41, DDX59, DEAF1, DEFB123, DELE1, DGKA, DGKZ, DHPS, DHX30, DHX32, DHX37, DHX8, DIO3, DIP2C, DMXL1, DNAAF2, DNAH7, DNAH8, DNASE2, DND1, DNM2, DNPH1, DOT1L, DPY19L1, DRAM2, DRC5, DRC8, DSEL, DTWD1, DUSP10, DYNC1LI2, DYRK3, ECHDC2, EDN1, EEF1E1, EFNA5, EFNB1, EFNB2, EFNB3, EFS, EGLN1, EHBP1L1, EHD3, EIF2S3, EIF2S3B, EIF3L, ELAC2, ELMO1, ELN, ELOB, ELOVL2, ELOVL7, ELP4, EMC6, ENOX2, ENPP4, ENTREP3, EPAS1, EPB41L4A, EPC1, EPHA5, EPHB3, ERLIN2, ERRFI1, ESAM, ESPL1, ESS2, ESYT1, ESYT3, ETV3L, EXOG, EXOSC2, EXOSC6, EXOSC8, EXT1, EXT2, EZHIP, EZR, FABP5, FAF2, FAIM, FAM124A, FAM133B, FAM135B, FAM171A2, FAM199X, FAM241B, FAM3C, FAM78B, FANK1, FAR1, FAT4, FBXL19, FBXO11, FBXO22, FBXO30, FBXO34, FBXO36, FBXO4, FBXO7, FCHSD1, FERMT3, FEZ1, FGD6, FGF1, FGFR4, FHIP1A, FHIP2A, FHOD1, FHOD3, FIG4, FIS1, FITM2, FKBP10, FLNB, FLVCR2, FMNL1, FMO4, FNTB, FOCAD, FOXA1, FOXD2, FOXRED1, FOXS1, FRA10AC1, FRMD5, FRS3, FUT4, FXN, FYTTD1, G3BP1, GADD45B, GADD45G, GALR1, GALR3, GANAB, GANC, GCG, GCNT3, GCSH, GDF5, GDF9, GGH, GGT6, GHR, GIN1, GINM1, GINS4, GIPC2, GIT1, GLIS2, GLTP, GM2A, GMIP, GOLGA2, GOLGA5, GOLGA6A, GOLGA6B, GOLGA6C, GOLGA6D, GOLGA8A, GOLGA8B, GOLGA8F, GOLGA8G, GOLGA8H, GOLGA8J, GOLGA8K, GOLGA8M, GOLGA8N, GOLGA8O, GOLGA8Q, GOLGA8R, GOLGA8S, GOLGA8T, GOLPH3L, GORASP1, GORASP2, GOSR1, GP5, GPAM, GPBP1, GPR135, GRAMD1B, GSAP, GSTK1, GTF2F2, GTF2IRD1, GTPBP4, GUCA2B, GVQW3, GYS1, H3-3A, HAGHL, HAO2, HARS1, HARS2, HBQ1, HCK, HDAC10, HDAC11, HDHD5, HERPUD2, HES1, HHAT, HHIP, HIC1, HIGD2A, HIGD2B, HINT3, HMCN1, HMGN4, HNRNPH1, HNRNPH3, HNRNPLL, HNRNPUL1, HNRNPUL2, HOXC10, HOXD12, HPS3, HS6ST3, HSFX3, HSFX4, HSPA2, HYI, ID1, IDH1, IDH2, IER2, IFIH1, IFNLR1, IFT52, IFT88, IGBP1, IGBP1C, IGSF21, IGSF9, IKBIP, IL17RB, IL1RAP, IL33R, IMMP1L, IMP4, INSM2, INSRR, INTS11, INTS15, IRF9, IRX1, ISCA1, ISCU, ITGA9, ITGBL1, ITPK1, IZUMO4, KANSL3, KAT6B, KATNBL1, KCNA3, KCNAB3, KCNB1, KCND2, KCNH4, KCNIP1, KCNIP3, KCNK12, KCNK13, KCNMB3, KCTD5, KGD4, KHDRBS2, KHSRP, KIF13A, KIF22, KIFC1, KIFC2, KLC3, KLF14, KLF16, KLF2, KMT5C, KPNA3, KPNA7, KRTCAP3, LACTBL1, LARP1, LARS2, LAT2, LEMD3, LENG8, LGI4, LIFR, LIMK2, LIMS2, LIN52, LINGO1, LIPA, LIPJ, LMAN1, LMTK2, LOC102724159, LPAR3, LPGAT1, LPIN2, LPIN3, LRCH1, LRIG2, LRIT2, LRP10, LRRC7, LSG1, LSM7, LSR, LTBP1, LTBP4, LUC7L3, LZIC, LZTR1, M6PR, MACF1, MAD2L2, MAEA, MAP1A, MAP3K15, MAP3K21, MAP7D3, MAPK1, MAPK8, MAPKAPK3, MAPKBP1, MARCHF11, MARK3, MARS1, MARVELD3, MAST3, MAT2B, MATCAP1, MB, MBD3L2, MBD3L2B, MBD3L3, MBD3L4, MBD3L5, MBTD1, MC1R, MCFD2, MCM7, MDK, MDP1, MEAF6, MED20, MED4, MEGF10, MEIOB, MEST, METTL25, METTL27, METTL8, MFRP, MICU3, MLLT11, MLNR, MMAA, MMP13, MMS19, MOB3A, MOSMO, MPST, MROH1, MROH2A, MRPL11, MRPL17, MRPL34, MRPL38, MRPL39, MRPS12, MRPS33, MRPS9, MSANTD3, MSL3, MTARC1, MTFMT, MTHFD1L, MTMR9, MTX1, MUC1, MUS81, MUTYH, MVB12A, MXI1, MYCBP, MYCL, MYCN, MYG1, MYH11, MYL4, MYL9, MYO10, MYO1D, MYO5B, MYOF, MYORG, MYOZ3, NAA11, NAA20, NAB1, NADSYN1, NALF2, NAMPT, NARS1, NASP, NCAPG, NCK1, NCKAP1, NCKIPSD, NCOR1, NDUFA10, NDUFA6, NDUFA7, NDUFB4, NECAB2, NECAB3, NECTIN2, NEDD4, NEDD8-MDP1, NEIL2, NEIL3, NEO1, NES, NEUROG1, NFATC3, NFKB2, NFKBIL1, NFU1, NFYA, NFYC, NHEJ1, NHERF1, NIPBL, NLE1, NME6, NMNAT1, NOL12, NOP53, NOSIP, NPC1, NPY1R, NQO2, NR1H3, NR2C2AP, NR3C1, NR6A1, NRAP, NRARP, NSDHL, NSFL1C, NT5C1A, NT5E, NTN4, NTRK1, NUB1, NUCKS1, NUDT17, NUP160, NXN, NXNL2, NYAP1, OARD1, OAT, OCRL, OLFML3, OLR1, OR4D9, OR51B4, OR8U1, OTUD6A, OXTR, P3H4, PACS2, PAFAH1B1, PAGR1, PAH, PAICS, PAIP1, PAPOLG, PAPSS1, PARM1, PCARE, PCBP2, PCDHA3, PCDHAC2, PCGF3, PCIF1, PCP4, PCSK7, PCTP, PDE2A, PDE4A, PDGFC, PDGFD, PDHX, PDPR, PDS5A, PDSS1, PDZD9, PEAR1, PEG3, PENK, PER3, PEX14, PEX26, PFKFB3, PGM1, PHC3, PHKG1, PHOSPHO2, PHTF1, PIGL, PIGO, PIGT, PIK3CA, PIK3R5, PIM2, PIN1, PIP4K2C, PKIA, PKN3, PKP1, PLA2G15, PLA2G7, PLCD3, PLCG1, PLEKHB2, PLEKHG2, PLEKHG5, PLK2, PLPP1, PLPP3, PLPP5, PLXDC2, PLXNB3, PMPCA, PMS2, PNMA8A, POC1B, POLDIP3, POLR1D, POLR2F, POLR3A, PPAT, PPFIA4, PPIG, PPIP5K1, PPM1J, PPP1R12A, PPP1R37, PPP4R3B, PRAF2, PRDM14, PRDM6, PRIM2, PRKAG2, PRKCA, PRR23A, PRR23B, PRR23C, PRR7, PRSS35, PRSS41, PSMB9, PSMC3IP, PSMC6, PSMD6, PSME1, PSME2, PSTPIP2, PTMA, PTPRU, PWP2, PXN, PYM1, QPCTL, QTRT1, RAB14, RAB26, RAB27A, RAB3A, RAB3IP, RAB8A, RABGGTA, RAC3, RAD52, RADIL, RAET1G, RAET1L, RALY, RANBP9, RAP1A, RAP2C, RAPGEF2, RARB, RARS1, RASD1, RASGRP1, RASSF3, RBBP7, RBBP8, RBM17, RBPJL, RBPMS, RBX1, RCAN1, RCAN3, RCC1L, RDH16, RDM1, REC114, RELB, RESF1, REX1BD, REXO1, RFC4, RFLNB, RFX5, RFX7, RHEB, RHOBTB1, RHOF, RHOQ, RHOV, RIC8A, RICTOR, RIOX2, RIPPLY2, RMI1, RMND5B, RNASEH1, RNF14, RNF146, RNF214, RNF215, RNF26, RNF43, RNF7, RNLS, RNPEP, ROR2, RPIA, RPL11, RPL35, RPL36A-HNRNPH2, RPLP0, RPLP2, RPP14, RPS17, RPS24, RPS28, RPUSD4, RSAD1, RSBN1L, RTL9, RTN1, RTN4R, RUBCN, RUFY4, RUSC2, RUVBL1, RUVBL2, RWDD3, SAAL1, SALL1, SAMD4A, SAMD4B, SAMD8, SAP30, SARS2, SART3, SASH1, SATB2, SAXO1, SBF1, SCAF11, SCAF8, SCARA5, SCYL2, SDHB, SELENOM, SEMA4F, SENP7, SERPINA6, SERTAD1, SERTAD4, SESN3, SETD1A, SETD7, SETX, SFMBT1, SFT2D3, SGK1, SH2D4B, SH3BP4, SH3GL1, SH3GLB1, SHISA3, SHKBP1, SIAH1, SIRAL1, SIX5, SKA1, SKOR2, SLC12A9, SLC14A1, SLC22A3, SLC25A33, SLC25A38, SLC25A5, SLC27A4, SLC27A6, SLC2A13, SLC2A4, SLC35B2, SLC35H1, SLC36A1, SLC39A7, SLC41A3, SLC4A4, SLC4A9, SLC5A5, SLC75A1, SLC7A6, SLC7A7, SLC9A5, SLC9A7, SMC3, SMC5, SMCO1, SMCP, SMG8, SMIM32, SMIM5, SMOC1, SNRNP27, SNRNP40, SNRPE, SNTB2, SNX10, SNX15, SNX19, SNX29, SORCS2, SORD, SOX6, SP1, SPATA18, SPEF2, SPIDR, SPMAP2L, SPOCK1, SPON1, SPOPL, SPOUT1, SPPL2B, SPRY4, SRD5A3, SRGAP1, SRPRA, SRSF9, SSH2, SSNA1, SSU72, SSX1, SSX2, SSX2B, SSX3, SSX4, SSX4B, SSX5, SSX7, STARD3, STAT6, STAU2, STEAP1, STEAP1B, STIP1, STK17A, STK33, STK39, STMN2, STOX1, STRN, STT3B, STX10, STX16, STX2, STXBP3, SV2C, SWI5, SYBU, SYNGR2, SYT2, SYT7, TAB1, TADA2B, TAF1B, TAF3, TAF5, TAF6L, TAFA5, TAFAZZIN, TAMM41, TAP1, TAP2, TARS3, TAT, TAX1BP3, TBC1D2, TBC1D4, TBL3, TBX20, TCAF1, TCF25, TCL1B, TDRD9, TERF2IP, TEX13B, TEX55, TFAP2B, TFEB, TGIF2, THBS1, THUMPD3, TIMM22, TINAG, TIPARP, TIPE2, TIPRL, TK1, TLCD3B, TMCC1, TMEM102, TMEM134, TMEM141, TMEM161A, TMEM165, TMEM216, TMEM248, TMEM270, TMEM43, TMEM51, TMEM53, TMEM80, TMEM87A, TMPO, TMTC2, TNPO3, TOM1, TOMM20L, TOMM6, TONSL, TOR2A, TPBG, TPM3, TPPP3, TRABD2B, TRANK1, TRAPPC3, TRAPPC5, TRIM21, TRIM28, TRIM34, TRIM6-TRIM34, TRIP11, TRIQK, TRMO, TRMT6, TRNT1, TRPC6, TRRAP, TSC22D2, TSC22D4, TSLIG3C, TSPAN12, TSSC4, TST, TTC9C, TUFM, TWIST2, TXNDC9, UBA1, UBA6, UBE2D3, UBE2K, UBE2Q1, UBE2QL1, UBE2R2, UBE3C, UBP1, UBTD1, UBTF, UBXN11, UGCG, ULBP1, ULBP2, ULBP3, UNC13B, UNC5CL, UQCR11, UQCRC1, UQCRQ, URGCP, UROC1, USP2, USP20, USP27X, USP32, USP37, USP6, UTP18, VAMP4, VAV3, VEZT, VIPAS39, VKORC1L1, VMA22, VPS36, VPS37D, VPS4A, VSTM2L, VWA7, VWC2L, WARS1, WDFY2, WDR1, WDR25, WDR41, WDR82, WDR87, WHAMM, WNK2, WNT1, WNT7B, XRN1, XXYLT1, XYLB, YJU2, YPEL2, ZC2HC1A, ZCCHC17, ZDHHC14, ZFP69, ZFTRAF1, ZFX, ZFY, ZFYVE9, ZKSCAN1, ZMYM4, ZNF177, ZNF182, ZNF23, ZNF304, ZNF335, ZNF341, ZNF385A, ZNF446, ZNF559-ZNF177, ZNF592, ZNF593, ZNF598, ZNF667, ZNF687, ZNF746, ZNF79, ZNRF2, ZPBP, ZPR1, ZSCAN20, ZSWIM6, ZZZ3

Column: 41467_2020_18508_MOESM11_ESM.xlsx-8cell_CTCF-Unnamed_3
Caption: they translocate into the nucleus at the early 1-cell stage in mice39 and the 4-to-**8**  Supplementary Data 8
Genes (1246): AAAS, AADACL3, AARS2, ABCA4, ABCC10, ABCD3, ABCF1, ABCF3, ABHD1, ABHD8, ABI1, ABL1, ABLIM3, ABR, ABTB3, ACACA, ACACB, ACBD3, ACBD4, ACOT12, ACOX3, ACP2, ACSS1, ACTRT1, ADAM15, ADAMTS17, ADAMTSL3, ADCY4, ADGB, ADGRL2, ADIPOR1, ADNP, ADRA1A, AFAP1L1, AFMID, AGFG1, AHCYL2, AHNAK, AHSA1, AIDA, AIMP2, AKAP11, AKAP12, AKTIP, ALAD, ALDH6A1, ALG5, ALKBH2, ALOX12, AMD1, ANAPC2, ANKRD13B, ANKRD46, ANKRD50, ANKRD52, ANXA7, AP4B1, AP4M1, AP5B1, APBA1, APBB2, APC2, APH1A, APIP, APLP2, APOO, APRT, AQR, ARF1, ARF5, ARF6, ARHGAP22, ARHGAP39, ARHGEF17, ARHGEF38, ARL1, ARL2, ARL4A, ARL8B, ARMC5, ARMH4, ARPC3, ARRDC3, ARTN, ASB6, ASCL1, ASCL4, ASF1B, ASTL, ATF1, ATG16L2, ATG2A, ATIC, ATL1, ATOSA, ATOSB, ATP2C1, ATP6V0D1, ATP8B3, ATP9B, AXDND1, B3GALT4, B3GLCT, B4GALNT1, B4GALT1, B4GALT6, B4GALT7, BAIAP2L1, BAK1, BANP, BASP1, BCAS2, BCDIN3D, BCL11A, BCL2L1, BCL7A, BCL7C, BET1L, BEX1, BEX2, BHLHE23, BICC1, BICDL2, BIRC6, BMP1, BMPER, BOD1L1, BOLA3, BORCS5, BROX, BTC, BYSL, BZW1, C19orf85, C1orf105, C1orf52, C1orf54, C22orf23, C2CD4D, C2CD5, C6orf62, C6orf89, C8orf48, C9orf50, CA2, CABLES2, CABYR, CACHD1, CACNA1H, CAD, CALB2, CALM1, CALM2, CALU, CAMK1, CAPN1, CAPN5, CASK, CASZ1, CCDC102A, CCDC12, CCDC124, CCDC126, CCDC142, CCDC183, CCDC3, CCDC42, CCDC59, CCDC78, CCDC83, CCDC91, CCNE2, CD151, CD164, CD244, CD47, CDC34, CDC37, CDC42BPG, CDC50B, CDC6, CDH24, CDK19, CDK6, CDK9, CDKAL1, CDS1, CEACAM4, CELSR3, CEMIP2, CENPN, CENPS, CEP120, CEPT1, CETN2, CFAP20, CFAP210, CFAP251, CFAP276, CFL1, CHCHD4, CHD1L, CHLSN, CHMP4A, CHMP6, CHORDC1, CHRNB1, CHRNE, CHST13, CHST7, CHSY3, CHTOP, CHURC1-FNTB, CIAO2A, CIB2, CIC, CISH, CLDN10, CLEC19A, CLINT1, CLIP1, CLN8, CLUL1, CMC2, CMTM4, CMTM8, CNIH1, CNIH3, CNNM3, CNOT6L, CNOT9, CNTFR, CNTN2, CNTRL, CNTROB, COG7, COPS7B, COPS8, COQ10B, COQ2, CORO2B, COX14, COX15, COX6A2, CPNE8, CPSF1, CPSF6, CPTP, CRISP2, CRYBA2, CRYBB2, CRYBG1, CRYBG2, CSF3, CSK, CSRNP1, CTBS, CTDP1, CTDSPL2, CTF1, CTSF, CUX1, CWF19L1, CXorf58, CYB561D1, CYP7B1, CYRIB, DACT3, DCAF17, DCLRE1B, DCTN1, DDX41, DDX59, DEAF1, DEFB123, DELE1, DGKA, DGKZ, DHPS, DHX30, DHX32, DHX37, DHX8, DIO3, DIP2C, DMXL1, DNAAF2, DNAH7, DNAH8, DNASE2, DND1, DNM2, DNPH1, DOT1L, DPY19L1, DRAM2, DRC5, DRC8, DSEL, DTWD1, DUSP10, DYNC1LI2, DYRK3, ECHDC2, EDN1, EEF1E1, EFNA5, EFNB1, EFNB2, EFNB3, EFS, EGLN1, EHBP1L1, EHD3, EIF2S3, EIF2S3B, EIF3L, ELAC2, ELMO1, ELN, ELOB, ELOVL2, ELOVL7, ELP4, EMC6, ENOX2, ENPP4, ENTREP3, EPAS1, EPB41L4A, EPC1, EPHA5, EPHB3, ERLIN2, ERRFI1, ESAM, ESPL1, ESS2, ESYT1, ESYT3, ETV3L, EXOG, EXOSC2, EXOSC6, EXOSC8, EXT1, EXT2, EZHIP, EZR, FABP5, FAF2, FAIM, FAM124A, FAM133B, FAM135B, FAM171A2, FAM199X, FAM241B, FAM3C, FAM78B, FANK1, FAR1, FAT4, FBXL19, FBXO11, FBXO22, FBXO30, FBXO34, FBXO36, FBXO4, FBXO7, FCHSD1, FERMT3, FEZ1, FGD6, FGF1, FGFR4, FHIP1A, FHIP2A, FHOD1, FHOD3, FIG4, FIS1, FITM2, FKBP10, FLNB, FLVCR2, FMNL1, FMO4, FNTB, FOCAD, FOXA1, FOXD2, FOXRED1, FOXS1, FRA10AC1, FRMD5, FRS3, FUT4, FXN, FYTTD1, G3BP1, GADD45B, GADD45G, GALR1, GALR3, GANAB, GANC, GCG, GCNT3, GCSH, GDF5, GDF9, GGH, GGT6, GHR, GIN1, GINM1, GINS4, GIPC2, GIT1, GLIS2, GLTP, GM2A, GMIP, GOLGA2, GOLGA5, GOLGA6A, GOLGA6B, GOLGA6C, GOLGA6D, GOLGA8A, GOLGA8B, GOLGA8F, GOLGA8G, GOLGA8H, GOLGA8J, GOLGA8K, GOLGA8M, GOLGA8N, GOLGA8O, GOLGA8Q, GOLGA8R, GOLGA8S, GOLGA8T, GOLPH3L, GORASP1, GORASP2, GOSR1, GP5, GPAM, GPBP1, GPR135, GRAMD1B, GSAP, GSTK1, GTF2F2, GTF2IRD1, GTPBP4, GUCA2B, GVQW3, GYS1, H3-3A, HAGHL, HAO2, HARS1, HARS2, HBQ1, HCK, HDAC10, HDAC11, HDHD5, HERPUD2, HES1, HHAT, HHIP, HIC1, HIGD2A, HIGD2B, HINT3, HMCN1, HMGN4, HNRNPH1, HNRNPH3, HNRNPLL, HNRNPUL1, HNRNPUL2, HOXC10, HOXD12, HPS3, HS6ST3, HSFX3, HSFX4, HSPA2, HYI, ID1, IDH1, IDH2, IER2, IFIH1, IFNLR1, IFT52, IFT88, IGBP1, IGSF21, IGSF9, IKBIP, IL17RB, IL1RAP, IL33R, IMMP1L, IMP4, INSM2, INSRR, INTS11, INTS15, IRF9, IRX1, ISCA1, ISCU, ITGA9, ITGBL1, ITPK1, IZUMO4, KANSL3, KAT6B, KATNBL1, KCNA3, KCNAB3, KCNB1, KCND2, KCNH4, KCNIP1, KCNIP3, KCNK12, KCNK13, KCNMB3, KCTD5, KGD4, KHDRBS2, KHSRP, KIF13A, KIF22, KIFC1, KIFC2, KLC3, KLF14, KLF16, KLF2, KLHL23, KMT5C, KPNA3, KPNA7, KRTCAP3, LACTBL1, LARP1, LARS2, LAT2, LEMD3, LENG8, LGI4, LIFR, LIMK2, LIMS2, LIN52, LINGO1, LIPA, LIPJ, LMAN1, LMTK2, LPAR3, LPGAT1, LPIN2, LPIN3, LRCH1, LRIG2, LRIT2, LRP10, LRRC7, LSG1, LSM7, LSR, LTBP1, LTBP4, LUC7L3, LZIC, LZTR1, M6PR, MACF1, MAD2L2, MAEA, MAP1A, MAP3K15, MAP3K21, MAP7D3, MAPK1, MAPK8, MAPKAPK3, MAPKBP1, MARCHF11, MARK3, MARS1, MARVELD3, MAST3, MAT2B, MATCAP1, MB, MBD3L2, MBD3L2B, MBD3L3, MBD3L4, MBD3L5, MBTD1, MC1R, MCFD2, MCM7, MDK, MDP1, MEAF6, MED20, MED4, MEGF10, MEIOB, MEST, METTL25, METTL27, METTL8, MFRP, MICU3, MLLT11, MLNR, MMAA, MMP13, MMS19, MOB3A, MOSMO, MPST, MROH1, MROH2A, MRPL11, MRPL17, MRPL34, MRPL38, MRPL39, MRPS12, MRPS33, MRPS9, MSANTD3, MSL3, MTARC1, MTFMT, MTHFD1L, MTMR9, MTX1, MUC1, MUS81, MUTYH, MVB12A, MXI1, MYCBP, MYCL, MYCN, MYG1, MYH11, MYL4, MYL9, MYO10, MYO1D, MYO5B, MYOF, MYORG, MYOZ3, NAA11, NAA20, NAB1, NADSYN1, NALF2, NAMPT, NARS1, NASP, NCAPG, NCK1, NCKAP1, NCKIPSD, NCOR1, NDUFA10, NDUFA6, NDUFA7, NDUFB4, NECAB2, NECAB3, NECTIN2, NEDD4, NEDD8-MDP1, NEIL2, NEIL3, NEO1, NES, NEUROG1, NFATC3, NFKB2, NFKBIL1, NFU1, NFYA, NFYC, NHEJ1, NHERF1, NIPBL, NLE1, NME6, NMNAT1, NOL12, NOP53, NOSIP, NPC1, NPY1R, NQO2, NR1H3, NR2C2AP, NR3C1, NR6A1, NRAP, NRARP, NSDHL, NSFL1C, NT5C1A, NT5E, NTN4, NTRK1, NUB1, NUCKS1, NUDT17, NUP160, NXN, NXNL2, NYAP1, OARD1, OAT, OCRL, OLFML3, OLR1, OR4D9, OR51B4, OR8U1, OTUD6A, OXTR, P3H4, PACS2, PAFAH1B1, PAGR1, PAH, PAICS, PAIP1, PAPOLG, PAPSS1, PARM1, PCARE, PCBP2, PCDHA3, PCDHAC2, PCGF3, PCIF1, PCP4, PCSK7, PCTP, PDE2A, PDE4A, PDGFC, PDGFD, PDHX, PDPR, PDS5A, PDSS1, PDZD9, PEAR1, PEG3, PENK, PER3, PEX14, PEX26, PFKFB3, PGM1, PHC3, PHKG1, PHOSPHO2, PHTF1, PIGL, PIGO, PIGT, PIK3CA, PIK3R5, PIM2, PIN1, PIP4K2C, PKIA, PKN3, PKP1, PLA2G15, PLA2G7, PLCD3, PLCG1, PLEKHB2, PLEKHG2, PLEKHG5, PLK2, PLPP1, PLPP3, PLPP5, PLXDC2, PLXNB3, PMPCA, PMS2, PNMA8A, POC1B, POLDIP3, POLR1D, POLR2F, POLR3A, PPAT, PPFIA4, PPIG, PPIP5K1, PPM1J, PPP1R12A, PPP1R37, PPP4R3B, PRAF2, PRDM14, PRDM6, PRIM2, PRKAG2, PRKCA, PRR23A, PRR23B, PRR23C, PRR7, PRSS35, PRSS41, PSMB9, PSMC3IP, PSMC6, PSMD6, PSME1, PSME2, PSTPIP2, PTMA, PTPRU, PWP2, PXN, PYM1, QPCTL, QTRT1, RAB14, RAB26, RAB27A, RAB3A, RAB3IP, RAB8A, RABGGTA, RAC3, RAD52, RADIL, RAET1G, RAET1L, RALY, RANBP9, RAP1A, RAP2C, RAPGEF2, RARB, RARS1, RASD1, RASGRP1, RASSF3, RBBP7, RBBP8, RBM17, RBPJL, RBPMS, RBX1, RCAN1, RCAN3, RCC1L, RDH16, RDM1, REC114, RELB, RESF1, REX1BD, REXO1, RFC4, RFLNB, RFX5, RFX7, RHEB, RHOBTB1, RHOF, RHOQ, RHOV, RIC8A, RICTOR, RIOX2, RIPPLY2, RMI1, RMND5B, RNASEH1, RNF14, RNF146, RNF214, RNF215, RNF26, RNF43, RNF7, RNLS, RNPEP, ROR2, RPIA, RPL11, RPL35, RPL36A-HNRNPH2, RPLP0, RPLP2, RPP14, RPS17, RPS24, RPS28, RPUSD4, RSAD1, RSBN1L, RTL9, RTN1, RTN4R, RUBCN, RUFY4, RUSC2, RUVBL1, RUVBL2, RWDD3, SAAL1, SALL1, SAMD4A, SAMD4B, SAMD8, SAP30, SARS2, SART3, SASH1, SATB2, SAXO1, SBF1, SCAF11, SCAF8, SCARA5, SCYL2, SDHB, SELENOM, SEMA4F, SENP7, SERPINA6, SERTAD1, SERTAD4, SESN3, SETD1A, SETD7, SETX, SFMBT1, SFT2D3, SGK1, SH2D4B, SH3BP4, SH3GL1, SH3GLB1, SHISA3, SHKBP1, SIAH1, SIRAL1, SIX5, SKA1, SKOR2, SLC12A9, SLC14A1, SLC22A3, SLC25A33, SLC25A38, SLC25A5, SLC27A4, SLC27A6, SLC2A13, SLC2A4, SLC35B2, SLC35H1, SLC36A1, SLC39A7, SLC41A3, SLC4A4, SLC4A9, SLC5A5, SLC75A1, SLC7A6, SLC7A7, SLC9A5, SLC9A7, SMC3, SMC5, SMCO1, SMCP, SMG8, SMIM32, SMIM5, SMOC1, SNRNP27, SNRNP40, SNRPE, SNTB2, SNX10, SNX15, SNX19, SNX29, SORCS2, SORD, SOX6, SP1, SPATA18, SPEF2, SPIDR, SPMAP2L, SPOCK1, SPON1, SPOPL, SPOUT1, SPPL2B, SPRY4, SRD5A3, SRGAP1, SRPRA, SRSF9, SSH2, SSNA1, SSU72, SSX1, SSX2, SSX2B, SSX3, SSX4, SSX4B, SSX5, SSX7, STARD3, STAT6, STAU2, STEAP1, STEAP1B, STIP1, STK17A, STK33, STK39, STMN2, STOX1, STRN, STT3B, STX10, STX16, STX2, STXBP3, SV2C, SWI5, SYBU, SYNGR2, SYT2, SYT7, TAB1, TADA2B, TAF1B, TAF3, TAF5, TAF6L, TAFA5, TAMM41, TAP1, TAP2, TARS3, TAT, TAX1BP3, TBC1D2, TBC1D4, TBC1D7, TBL3, TBX20, TCAF1, TCF25, TCL1B, TDRD9, TERF2IP, TEX13B, TEX55, TFAP2B, TFEB, TGIF2, THBS1, THUMPD3, TIMM22, TINAG, TIPARP, TIPE2, TIPRL, TK1, TLCD3B, TMCC1, TMEM102, TMEM134, TMEM141, TMEM161A, TMEM165, TMEM216, TMEM248, TMEM270, TMEM43, TMEM51, TMEM53, TMEM80, TMEM87A, TMPO, TMTC2, TNPO3, TOM1, TOMM20L, TOMM6, TONSL, TOR2A, TPBG, TPM3, TPPP3, TRABD2B, TRANK1, TRAPPC3, TRAPPC5, TRIM21, TRIM28, TRIM34, TRIM6-TRIM34, TRIP11, TRIQK, TRMO, TRMT6, TRNT1, TRPC6, TRRAP, TSC22D2, TSC22D4, TSLIG3C, TSPAN12, TSSC4, TST, TTC9C, TUFM, TWIST2, TXNDC9, UBA1, UBA6, UBE2D3, UBE2K, UBE2Q1, UBE2QL1, UBE2R2, UBE3C, UBP1, UBTD1, UBTF, UBXN11, UGCG, ULBP1, ULBP2, ULBP3, UNC13B, UNC5CL, UQCR11, UQCRC1, UQCRQ, URGCP, UROC1, USP2, USP20, USP27X, USP32, USP37, USP6, UTP18, VAMP4, VAV3, VEZT, VIPAS39, VKORC1L1, VMA22, VPS36, VPS37D, VPS4A, VSTM2L, VWA7, VWC2L, WARS1, WDFY2, WDR1, WDR25, WDR41, WDR82, WDR87, WHAMM, WNK2, WNT1, WNT7B, XRN1, XXYLT1, XYLB, YJU2, YPEL2, ZC2HC1A, ZCCHC17, ZDHHC14, ZFP69, ZFTRAF1, ZFX, ZFY, ZFYVE9, ZKSCAN1, ZMYM4, ZNF177, ZNF182, ZNF23, ZNF304, ZNF335, ZNF341, ZNF385A, ZNF446, ZNF559-ZNF177, ZNF592, ZNF593, ZNF598, ZNF667, ZNF687, ZNF746, ZNF79, ZNRF2, ZPBP, ZPR1, ZSCAN20, ZSWIM6
